Source: Rummagene, which extracts columns of genes from supplementary tables. Genes are given as human symbols even where the study used another organism, and not in the table's order.

Genes (7): SP1 PTGS2 CCKBR MED19 PTEN ZEB2 RECK
Column: jcav12p6787.nxml--Expression
Caption: review that are associated with cancers of the digestive system are listed in Table **1**  miRNAs abnormally expressed in caners of digestive systemdownEZH2, Cox-2, Mcl-1, Fossphingosine kinase 1 (SphK1)FoxO1ZEB2SP1fasin -1CCKBRCCK2RupPTENMED19-RECKCOX-2

Paper: PMC8517994
